Gene lists read by software from the paper's tables and supplementary files (Rummagene). Names were converted to human gene symbols, whatever the organism studied; row order is not kept.

Genes (427): ACTG1, ADAM12, ADAMTS12, ADM, AEBP1, AGTRAP, AHNAK2, ANGPTL2, ANKH, ANKRD28, ANTXR1, ANXA1, ANXA2, AP2S1, ARF4, ARL2BP, ARL4C, ATOX1, ATP1B1, ATP5F1E, ATP6V0E1, AZGP1, B4GALT1, BASP1, BCAT1, BNC2, BNIP3L, BRI3, C1QTNF3, C5orf46, CALR, CALU, CAPG, CAPZB, CARHSP1, CD55, CD99, CDC42EP3, CDH11, CDK2AP1, CDKN2A, CEMIP, CERCAM, CES1, CHPF, CKAP4, CKLF, CLDN4, CLEC2B, CLIC3, CLIC4, CMTM3, CNIH1, CNN2, CNTN1, COL10A1, COL11A1, COL12A1, COL1A1, COL1A2, COL3A1, COL5A1, COL5A2, COL6A1, COL6A3, COL8A1, COL8A2, COLEC12, COMP, COPZ2, COXFA4, CRABP2, CREB3L1, CST7, CTHRC1, CTNNB1, CTSB, CTSK, CTSZ, CUTA, CXCL14, CYB5A, DAB2, DAD1, DAP, DCN, DCXR, DDIT4, DERL3, DIO2, DPYSL3, DSG2, DUSP23, ECM1, EDIL3, EFEMP2, EGLN3, EIF4EBP1, ELOB, EMILIN1, EMP3, ENO1, ENPP1, EPYC, ERO1A, ETV1, EVI2A, F13A1, FAM114A1, FAM229B, FAM3C, FAP, FBLN2, FBN1, FBXO32, FGFR1, FIBIN, FKBP10, FKBP7, FKBP9, FN1, FNDC1, FNDC3B, FOXO1, FOXP1, FRMD6, FSCN1, FSTL1, FTH1, FTL, FZD1, GALNT1, GAPDH, GAS1, GASK1B, GJA1, GJB2, GLT8D2, GNAI2, GOLM1, GOPC, GPX1, GPX4, GPX7, GPX8, GREM1, GSTP1, HCFC1R1, HDLBP, HILPDA, HLA-DRB5, HOPX, HSD17B6, HSPA1A, HSPA1B, HSPG2, HTRA1, HTRA3, ID2, IER2, IER3, IFI27, IGF2, IGFBP3, IGFL2, IL1R1, IL32, IL7R, INHBA, IRS2, ISLR, ISM1, ITGA11, ITGB5, ITGBL1, JPT1, JUN, KDELR1, KDELR2, KDELR3, KIAA1217, KIF26B, KLF6, KRT19, KRT7, KRT8, LAGE3, LDHA, LGALS1, LGALS3, LMAN1, LMCD1, LMO7, LOX, LOXL1, LOXL2, LRP1, LRRC15, LRRC17, LTBP2, LUM, LY6E, MAF, MAFB, MAGED1, MARCKS, MARVELD1, MATN3, MDK, MFAP2, MFAP5, MIF, MINDY2, MITF, MMP11, MMP14, MMP2, MMP23B, MMP7, MORF4L1, MRC2, MRPS6, MXRA5, MXRA7, MXRA8, MYDGF, MYH10, MYL12A, MZT2B, NBL1, NCOR2, NDUFC2, NICOL1, NKD2, NNMT, NOX4, NREP, NRP2, NTM, NUAK1, NUPR1, OCIAD2, OLFML3, OST4, OSTC, P3H1, P3H4, P4HA1, P4HA2, P4HB, PALLD, PAM, PARVA, PCDH7, PDGFC, PDGFRL, PDIA4, PDLIM2, PDLIM3, PDLIM4, PDLIM5, PDPN, PDZK1IP1, PERP, PFN2, PGAM1, PGK1, PHPT1, PKM, PLAAT3, PLAT, PLAU, PLAUR, PLEC, PLIN3, PLOD2, PLPP4, PLXDC2, PMP22, PODNL1, POSTN, PPFIBP1, PPIB, PPIC, PPP1R14B, PPY, PRDX4, PRDX5, PRRX1, PRSS23, PTK7, PTS, PTTG1IP, PXDN, PYCR1, RAB31, RAI14, RALA, RARRES2, RCAN1, RCN1, RCN3, RGCC, RGS16, RGS2, RHOBTB3, RIN2, RPL10, RPL27A, RPL28, RPL37, RPL37A, RPLP1, RPLP2, RPS10, RPS11, RPS12, RPS15A, RPS20, RPS23, RPS26, RPS27L, RPS3A, RPS4Y1, RRBP1, RTN4, RUNX1, RUNX2, S100A10, S100A11, S100A13, S100A16, S100A6, S100A9, SAA1, SAT1, SCT, SCUBE2, SDC1, SEC11A, SEC31A, SEC61G, SEMA3C, SERF2, SERPINA1, SERPINH1, SFRP2, SFTA2, SGIP1, SH3BGRL3, SH3PXD2A, SH3PXD2B, SLC16A3, SLC38A5, SLC44A1, SLC46A3, SLC6A6, SLPI, SMCO4, SMIM22, SMYD3, SOD2, SOX4, SPARC, SPATS2L, SPHK1, SPINK1, SPOCK1, SPON2, SPSB1, SRCAP, SSR2, SSR3, SSR4, STK17A, STMN1, STMP1, SUGCT, SULF1, SULF2, SYT8, TACSTD2, TANC2, TCF12, TGFBI, TGIF1, THBS2, THY1, TIMP2, TMED10, TMED3, TMED9, TMEM158, TMEM160, TMEM167A, TMEM258, TMEM45A, TMSB10, TNFAIP6, TNFRSF12A, TNFSF10, TNNT1, TP53I3, TPM1, TPST1, TRIM59, TSC22D3, TSPAN4, TSPO, TTC3, TUBA1A, TUBA1C, TUBB, TWIST1, UBC, UBL3, UNC5B, VCAM1, VCAN, VEGFB, VGLL4, VKORC1, WIPF1, WIPI1, WNT2, WNT5A, ZFP36L1
Column: mmc5.xlsx-cCAF-Supplementary_Table_S5_List_of_cCAF_marker_genes_Related_to_Figure_3

Genes (298): ABCA6, ABCA8, ABI3BP, ABL2, ACSL1, ADD3, ADH1B, ALDH1A1, ALDH1A3, ALDH2, ANKH, ANTXR2, ANXA1, ANXA2, ANXA5, APOD, APOL1, ARL6IP5, ASPN, BGN, BICC1, BOC, BTG2, C1R, C1S, C1orf21, C3, C7, CCDC80, CCN1, CCN2, CCNL1, CD302, CDC42EP3, CDH11, CFD, CFH, CFI, CHIC2, CLEC11A, CLEC2B, CLU, COL14A1, COL15A1, COL16A1, COL1A2, COL3A1, COL6A3, COLEC11, COMP, CST1, CST2, CST3, CSTB, CTSC, CTSF, CTSH, CTSK, CXCL12, CXCL14, CYBRD1, CYGB, CYP1B1, DAB2, DCN, DDAH1, DDIT4, DNAJB1, DPEP1, DPT, DUSP1, EFEMP1, EFEMP2, EGR1, EGR2, ELN, EMILIN1, EMP1, ENC1, ENG, EPB41L2, EPHA3, ERRFI1, F2R, F3, FAP, FBLN1, FBLN2, FBLN5, FBN1, FCGRT, FGF7, FGFR1, FHL2, FIBIN, FKBP11, FOSB, FOXO1, FOXO3, FSTL1, FTL, GADD45A, GAS6, GASK1B, GEM, GFPT2, GGT5, GLIPR1, GLUL, GOLIM4, GPC3, GPNMB, GPRC5A, GSN, GSTM5, HAND2, HEXB, HOPX, HSD11B1, HSPG2, HTRA1, HTRA3, IGF1, IGFBP3, IGFBP4, IGFBP5, IGFBP6, IL1R1, IL6ST, INHBA, INMT, IQGAP2, IRS2, ISLR, ITGBL1, ITM2A, ITM2B, JUN, JUND, KCTD12, KLF6, LAMA2, LAMB1, LAMP5, LAPTM4A, LGALS3, LGALS3BP, LIMA1, LMCD1, LMO4, LOX, LOXL1, LRP1, LSAMP, LTBP1, LTBP2, LTBP3, LTBP4, LUM, LXN, LY6E, MATN3, MCL1, MDK, MEST, MFAP4, MGP, MGST1, MMP19, MMP2, MMP23B, MOXD1, MRC2, MXRA8, NDRG1, NEGR1, NEXN, NFIX, NFKBIA, NNMT, NPC2, NR2F1, NR4A1, NUCB2, NUPR1, OAF, OGN, OLFML3, OMD, PALLD, PCOLCE, PCSK1N, PDGFD, PDGFRA, PDGFRL, PDIA3, PDLIM4, PDPN, PHLDA3, PHLDB1, PIM1, PLAT, PLBD1, PLD3, PLEKHA5, PLIN2, PLPP1, PLSCR4, PLTP, PLXDC2, PMP22, PODN, PPIC, PRELP, PRNP, PSAP, PTGDS, PTGFRN, PTGIS, PTN, QSOX1, RAMP1, RARRES1, RBMS3, RBP1, RCN3, RGCC, RHOBTB3, RNASE4, RORA, RPL36, RTN4, S100A10, S100A13, S100A6, SCN7A, SCPEP1, SCRG1, SELENOP, SEMA3C, SERPINE1, SERPINE2, SERPINF1, SERPING1, SFRP2, SFRP4, SGCE, SGK1, SH3D19, SKIL, SLC19A2, SLC6A6, SLIT2, SMARCA2, SOD2, SPOCK1, SPON2, SPRY1, SRPX, SSPN, STEAP1, STEAP2, SVEP1, TCEAL4, TCF21, TGM2, THBS1, THBS4, TIMP1, TIMP2, TIMP3, TMEM119, TMEM176B, TMEM204, TMEM45A, TMEM98, TMT1A, TNFRSF12A, TNFSF13B, TNXB, TSHZ2, TSPAN4, TTC3, TUBB6, TXNIP, UAP1, UBC, UQCC5, VAT1, VCAN, VEGFA, VEGFB, VMP1, ZBTB20, ZCCHC24, ZEB1, ZFP36, ZFP36L2
Column: mmc5.xlsx-csCAF-Supplementary_Table_S5_List_of_csCAF_marker_genes_Related_to_Figure_3

Genes (357): A2M, ABCC9, ACADVL, ACTA2, ACTN4, ADAMTS1, ADAMTS4, ADAMTS9, ADAP2, ADCY3, ADGRA2, ADGRF5, ADIRF, ADISSP, AK1, ANAPC16, ANGPT2, ANXA6, AOC3, APLP2, APOE, APOLD1, ARHGAP15, ARHGAP29, ARHGDIB, ARHGEF17, ARHGEF7, ARPC1A, ARPC5, ASAH1, ATP1B3, ATP2B4, ATP5F1B, ATP5MK, AXL, B2M, B3GNT2, BCAM, BLOC1S1, BTG1, C11orf96, C1QBP, C1QTNF1, C1orf54, C5orf24, CALD1, CALHM2, CAMK2N1, CAT, CAV1, CAV2, CAVIN3, CBX6, CCDC102B, CCDC3, CCL2, CCND1, CCT5, CD151, CD36, CD44, CD52, CD59, CDC42EP4, CDH6, CEBPD, CFL2, CHCHD10, CHN1, CHURC1, CLIC1, CLMN, CNBP, CNN1, COL18A1, COL4A1, COL4A2, COX17, COX4I2, COX5B, COX6A1, COX7A1, COX7A2, COX7B, COXFA4L2, CPE, CPM, CREM, CRIP1, CRIP2, CRISPLD2, CRYAB, CSNK1E, CSPG4, CSRP2, CTRB2, CXCR4, CYC1, CYCS, CYSTM1, DDX24, DDX5, DLC1, DSTN, EBF1, ECE1, EDNRB, EFHD1, EGFL6, EHD2, EIF4A1, EIF5A, ENPEP, EPAS1, EPHX1, EPS8, ESAM, ETS1, FABP4, FABP5, FAM13C, FAM162B, FBLIM1, FHL1, FHL5, FILIP1, FILIP1L, FKBP5, FOXS1, FRZB, GHITM, GJA4, GJC1, GMFG, GPAT2, GPR4, GPRC5C, GPX3, GRK5, GUCY1A1, GUCY1A2, GUCY1B1, H2AZ1, H3-3B, HES1, HES4, HEYL, HIF1A, HIGD1B, HIPK2, HLA-A, HLA-B, HLA-C, HLA-F, HMGN3, HMOX2, HNRNPM, ID3, ID4, IFITM1, IFITM2, IFITM3, IGFBP2, IGFBP7, IGLL5, INS, IRAG1, ISG15, ISYNA1, ITGA1, ITGA7, JADE1, JAG1, JUNB, KCNE4, KCNJ8, KCNK17, KIAA0040, KLF9, KLHL23, LAP3, LBH, LDHB, LGI4, LHFPL6, LMNA, LMOD1, LPP, LRRC32, LURAP1L, LYSMD2, LZTS1, MAP1B, MAP3K20, MAP3K7CL, MAP7D3, MAPRE2, MARCKSL1, MCAM, MEF2C, MEF2D, MFGE8, MGLL, MPRIP, MT-CO2, MT-CO3, MT1A, MT1M, MT2A, MTHFD2, MYC, MYH11, MYL9, MYLK, MYO1B, NCK2, NDRG2, NDUFB1, NDUFS2, NEURL1B, NFASC, NID1, NOL3, NOTCH3, NR2F2, NRP1, NTRK2, NUDT4, OAZ2, OLFML2A, OSTF1, PABPC1, PACSIN2, PAG1, PARM1, PDE5A, PDGFA, PDGFRB, PDK4, PDLIM1, PEAK1, PFN1, PGF, PHLDA1, PHLDA2, PKIG, PLAC9, PLCE1, PLN, PLVAP, PLXDC1, PLXND1, PNRC1, POLR2J3, POMP, PPA1, PPP1CB, PPP1R12A, PPP1R12B, PPP1R14A, PRDX3, PRKAR1A, PROCR, PRR16, PRSS1, PRXL2A, PSMB6, PSME1, PTEN, PTGIR, PTK2, PTMA, PTP4A3, RAB13, RASD1, RASGRP2, RBPMS, RCAN2, RERG, RGS5, RHOB, RNF152, ROCK2, RPS7, RSU1, S100A4, S1PR3, SBDS, SDC2, SELENBP1, SELENOT, SELENOW, SERPINI1, SH3BGRL, SH3KBP1, SKP1, SLC12A2, SLC25A3, SLC25A4, SLC25A5, SLC38A11, SLC7A2, SLCO3A1, SLIT3, SMIM12, SMOC2, SMTN, SNCG, SOCS2, SOCS3, SOD3, SON, SORBS2, SORT1, SPARCL1, SPTSSA, SRGN, SRSF3, STEAP4, STOM, SYNE2, SYNPO2, TACC1, TAGLN, TAGLN2, TAX1BP1, TBX2, TESC, TFPI, TINAGL1, TLE1, TLN1, TMEM165, TMEM38B, TMSB4X, TNFRSF21, TNS1, TNS2, TOB1, TOB2, TPM2, TPPP3, TSC22D1, UBA2, UGCG, UQCRB, UQCRC1, UQCRFS1, UTRN, VASP, WDR74, WFDC1, YBX1, YBX3, ZBTB16, ZEB2, ZFHX3
Column: mmc5.xlsx-PSC-Supplementary_Table_S5_List_of_PSC_marker_genes_Related_to_Figure_3

Genes (703): A2M, ABCA1, ABCG1, ABI3, ACP5, ACSL6, ACTG1, ADAM28, ADGRE2, ADIRF, ADM, ADORA3, AGR2, AHR, AKAP13, AKNA, AKR1B1, ALCAM, ALDH1A1, ALDOA, ALOX5AP, AMY2A, ANGPTL4, ANKRD28, ANKRD44, ANXA2, ANXA4, ANXA5, AP1B1, AP2S1, APLP2, APOC1, APOE, AQP1, AQP9, ARF5, ARHGAP15, ARHGDIB, ARL4A, ARL5A, ARL6IP1, ARPC2, ARPP19, ASAH1, ATOX1, ATP13A3, ATP1A1, ATP1B3, ATP2B1, ATP5MJ, ATP6V0B, ATP6V0D1, ATP6V1B2, ATP6V1F, ATP6V1G1, AXL, AZI2, B2M, BANF1, BASP1, BCAP31, BCL2A1, BEX3, BHLHE41, BIN1, BLVRA, BLVRB, BNIP3L, BRI3, BSG, BST1, BST2, BTF3, C12orf75, C1QA, C1QB, C1QC, C1orf162, C1orf54, C1orf56, C3, C3AR1, C5AR1, CADM1, CALHM6, CALM1, CALR, CANX, CAPG, CCL2, CCL20, CCL3, CCL4, CCL5, CCL7, CCND3, CCR1, CCRL2, CD14, CD151, CD163, CD1C, CD1D, CD1E, CD300E, CD302, CD320, CD36, CD44, CD48, CD55, CD63, CD68, CD74, CD81, CD86, CD9, CDA, CEBPB, CEBPD, CELA3A, CELA3B, CELF2, CFD, CFP, CFTR, CHCHD10, CHD9, CIRBP, CITED2, CKLF, CKS1B, CKS2, CLDN1, CLDN10, CLEC10A, CLEC12A, CLEC4A, CLEC4E, CLEC5A, CLPS, CLU, CNIH4, CNN2, COL15A1, COL1A1, COL1A2, COMMD6, CORO1A, CORO1C, COTL1, COXFA4, COXFA4L3, CPA1, CPA2, CPB1, CPM, CPVL, CREG1, CREM, CRIP1, CSF1R, CSF2RA, CST3, CSTA, CSTB, CTRB1, CTRB2, CTRC, CTSA, CTSB, CTSC, CTSD, CTSL, CTSS, CTSZ, CXCL2, CXCL3, CXCL8, CXCR4, CYBA, CYBB, CYFIP1, CYP27A1, CYSTM1, DAB2, DBI, DCK, DEFB1, DEPP1, DMXL2, DNAJB1, DUSP1, DUSP6, EEF1A1, EEF1B2, EEF2, EFHD2, EGR1, EIF1, EIF1AY, EIF3E, EIF3F, EIF3H, EIF3L, EIF4A1, EIF4EBP1, ELL2, ELMO1, ELOB, ELOC, EMP1, EMP3, ENO1, ENTPD1, EPAS1, EPB41L2, EPSTI1, ERO1A, ETV5, FABP5, FBP1, FCER1A, FCER1G, FCGBP, FCGR1A, FCGR2B, FCGR3A, FCN1, FGD2, FGL2, FKBP5, FN1, FNDC3B, FOS, FOSB, FPR1, FPR3, FRMD4A, FTH1, FTL, FXYD2, FXYD3, G0S2, GABARAP, GAPDH, GAPT, GATM, GCHFR, GDI2, GGNBP2, GK, GLA, GLIPR1, GLIPR2, GLUL, GM2A, GMFG, GNG11, GNLY, GNS, GP2, GPNMB, GPR34, GPX1, GRB2, GRINA, GRN, GSN, GSTO1, GYPC, H2AZ1, H2AZ2, H3-3A, HCFC1R1, HCK, HCLS1, HCST, HERPUD1, HEXB, HIF1A, HINT1, HK2, HLA-A, HLA-B, HLA-C, HLA-DMA, HLA-DMB, HLA-DOA, HLA-DPA1, HLA-DPB1, HLA-DQA1, HLA-DQA2, HLA-DQB1, HLA-DRA, HLA-DRB1, HLA-DRB5, HLA-E, HMGB1, HMGB2, HMGN2, HNMT, HNRNPA1, HPSE, HSD3B7, HSP90AA1, HSP90AB1, HSP90B1, HSPA1A, HSPA1B, HSPA5, HSPB1, HSPE1, HSPG2, HSPH1, HTRA1, ICAM1, ID2, IDH1, IER3, IFI16, IFI27, IFI35, IFI44, IFI44L, IFI6, IFIT1, IFIT2, IFIT3, IFITM1, IFITM2, IFITM3, IGFBP2, IGFBP4, IGFBP7, IGLL5, IGSF6, IL13RA1, IL18, IL1B, IL1RN, IL2RG, IL4I1, INS, INSR, ISG15, ITGAM, ITGAX, ITGB2, ITM2B, IVNS1ABP, JAML, JPT1, JUN, KCNMB1, KLF4, KLF6, KRT19, KRT7, KYNU, LAMP1, LAPTM5, LCN2, LDHA, LGALS1, LGALS2, LGALS3, LGALS3BP, LGMN, LILRA5, LILRB2, LIMD2, LIPA, LITAF, LPAR5, LPAR6, LPL, LRP1, LRPAP1, LSP1, LST1, LTA4H, LTB, LTC4S, LUM, LY6E, LYSET, LYZ, MAFB, MARCKS, MARCKSL1, MARCO, MCEMP1, MEF2A, MEF2C, METTL9, MFSD1, MGAT4A, MGP, MGST1, MGST3, MIF, MIS18BP1, MKKS, MMP14, MMP19, MMP2, MMP7, MPEG1, MPP1, MRC1, MS4A4A, MS4A6A, MSR1, MT1E, MT1F, MT1G, MT2A, MUC1, MX1, MXD1, N4BP2L2, NAMPT, NAP1L1, NBEAL1, NCF2, NDRG1, NDRG2, NFKBIA, NFKBIZ, NINJ1, NOP10, NOP53, NPC2, NPL, NR4A1, NT5C3A, NUCKS1, NUDT16, NUPR1, OAS1, OAS2, OAS3, OAZ1, OGFRL1, OLFML3, OLR1, OSM, OTOA, P4HA1, P4HB, PABPC1, PAK1, PARP1, PCNA, PCSK1N, PDIA4, PDZK1IP1, PGD, PGK1, PIK3R1, PKIB, PKM, PLA2G1B, PLA2G7, PLAC8, PLAUR, PLD3, PLD4, PLEK, PLIN2, PLPP1, PLTP, PLVAP, PLXDC2, PMP22, PNISR, PNLIP, PNP, POMP, PPA1, PPDPF, PPIF, PPP1R15A, PPT1, PRDX1, PRELID1, PRMT2, PRPF38B, PRSS1, PRSS3, PSAP, PSMB1, PSTPIP2, PTEN, PTMS, PTPRC, PTPRE, PTRHD1, RAB13, RAB20, RAB5IF, RAC1, RACK1, RALA, RAMP2, RB1, RBM3, RCSD1, REG1A, REG1B, REG3A, REL, RETN, RGS1, RGS10, RGS18, RGS2, RHOB, RNASE1, RNASE6, RNASET2, RNF213, RPL10, RPL10A, RPL11, RPL12, RPL13, RPL13A, RPL14, RPL15, RPL17, RPL18, RPL18A, RPL19, RPL21, RPL22, RPL23A, RPL26, RPL27, RPL27A, RPL29, RPL3, RPL30, RPL31, RPL32, RPL34, RPL35A, RPL36, RPL36A, RPL37, RPL4, RPL41, RPL5, RPL6, RPL7, RPL7A, RPL9, RPLP0, RPS10, RPS11, RPS13, RPS14, RPS15, RPS15A, RPS18, RPS19, RPS2, RPS21, RPS23, RPS24, RPS25, RPS26, RPS27, RPS27A, RPS27L, RPS29, RPS3, RPS3A, RPS4X, RPS4Y1, RPS5, RPS6, RPS7, RPS8, RPSA2, RSRP1, S100A10, S100A11, S100A12, S100A13, S100A2, S100A4, S100A6, S100A8, S100A9, SATB1, SCARB2, SCD, SDC2, SDC4, SDCBP, SDS, SEC61G, SELL, SERPINA1, SERPINB1, SERPING1, SGK1, SIGLEC1, SLC11A1, SLC16A10, SLC1A3, SLC25A37, SLC25A5, SLC25A6, SLC2A3, SLC43A2, SLC4A4, SLCO2B1, SLPI, SMAP2, SMIM14, SMIM22, SNX10, SOAT1, SOCS3, SOD2, SPARCL1, SPATS2L, SPG21, SPINK1, SPINT2, SPP1, SRGAP1, SRGN, SRSF9, SST, STC1, STK17B, STK4, STMN1, STX4, STXBP2, SWAP70, SYCN, SYT8, TALDO1, TCEAL9, TCIM, TFF1, TFRC, TGFBI, TGFBR1, TGM2, THBS1, TIMP1, TIMP2, TIMP3, TKT, TM4SF1, TM6SF1, TMBIM6, TMEM167A, TMEM176A, TMEM176B, TMPO, TNFAIP3, TNFSF13B, TPI1, TPM4, TREM1, TREM2, TSC22D1, TSC22D3, TTR, TTYH3, TUBA1B, TUBB, TXN, TXNIP, TYMP, TYROBP, UBC, UGP2, UPP1, USP53, VAT1, VCAN, VIM, VKORC1, VMO1, VSIG4, VSIR, WARS1, WASF2, WDR74, XAF1, YWHAE, YWHAH, ZFAND5, ZFP36L2, ZFYVE16
Column: mmc8.xlsx-Macrophage-Supplementary_Table_S8_List_of_macrophage_marker_genes_Related_to_Figure_5

Genes (1671): AAK1, AATF, ABCF1, ABHD3, ABRACL, ACAA2, ACADM, ACAT2, ACO2, ACOT7, ACP1, ACP5, ACTA2, ACTB, ACTG1, ACTL6A, ACTR10, ACTR2, ACTR3, ACY3, ACYP1, ADA, ADAM28, ADH5, ADI1, ADRM1, ADSL, AHCY, AHSA1, AICDA, AIM2, AK2, AKNA, AKR1B1, ALDOA, ALOX5AP, ALYREF, AMD1, ANAPC11, ANAPC15, ANAPC5, ANKRD11, ANKRD13A, ANKRD36, ANP32A, ANP32B, ANP32E, ANXA1, ANXA5, AP2M1, AP2S1, APIP, APMAP, APOBEC3G, APOC1, APOE, ARF1, ARF4, ARF5, ARHGAP11A, ARHGAP11B, ARHGAP15, ARHGAP24, ARHGDIA, ARHGDIB, ARID5A, ARID5B, ARL3, ARL5A, ARL6IP1, ARL6IP4, ARL6IP6, ARLN, ARPC1A, ARPC1B, ARPC2, ARPC3, ARPC4, ARPC5, ARPC5L, ARPP19, ASB13, ASF1B, ASPM, ASRGL1, ATAD2, ATAD5, ATF4, ATG3, ATM, ATOX1, ATP1B3, ATP2B1, ATP5F1A, ATP5F1B, ATP5F1C, ATP5F1D, ATP5F1E, ATP5IF1, ATP5MC1, ATP5MC3, ATP5ME, ATP5MF, ATP5MG, ATP5MJ, ATP5MK, ATP5PB, ATP5PD, ATP5PF, ATP5PO, ATP6V0B, ATP6V0D1, ATP6V1E1, ATP6V1G1, ATXN10, AURKA, AURKAIP1, AURKB, B2M, BABAM1, BACH2, BANF1, BANK1, BARD1, BASP1, BAX, BAZ1A, BAZ1B, BCAS2, BCAS4, BCAT1, BCL2A1, BCL2L12, BCL6, BCL7A, BEX3, BFSP2, BID, BIK, BIN1, BIN2, BIRC3, BIRC5, BLCAP, BLOC1S1, BLOC1S2, BLOC1S6, BOLA3, BORCS8-MEF2B, BPNT1, BPTF, BRCA1, BRD7, BRI3BP, BRK1, BRWD1, BSG, BTF3, BTF3L4, BTG1, BTG3, BTN3A2, BUB1, BUB3, BUD31, BZW1, C12orf75, C1D, C1QBP, C1orf162, CACYBP, CALM1, CALM2, CALM3, CALR, CAMK1, CAMTA1, CAP1, CAPZA1, CAPZA2, CAPZB, CARHSP1, CASP3, CBFB, CBX3, CBX5, CCAR1, CCDC167, CCDC34, CCDC69, CCDC88A, CCDC90B, CCL2, CCL4, CCL5, CCM2, CCNA2, CCNB1, CCNB2, CCNC, CCNI, CCR6, CCR7, CCT2, CCT3, CCT4, CCT5, CCT6A, CCT7, CCT8, CD19, CD2, CD22, CD27, CD2BP2, CD37, CD38, CD3D, CD3E, CD3G, CD40, CD44, CD48, CD52, CD53, CD69, CD7, CD72, CD74, CD79A, CD79B, CD81, CD82, CD83, CD84, CD86, CD99, CDC123, CDC20, CDC25B, CDC37, CDC42, CDC45, CDCA3, CDCA4, CDCA5, CDCA7, CDCA7L, CDCA8, CDK1, CDK2AP2, CDK4, CDKN2C, CDKN3, CDT1, CDV3, CELF2, CENPA, CENPE, CENPF, CENPH, CENPK, CENPM, CENPN, CENPU, CENPW, CEP15, CEP55, CEP57, CETN3, CFAP251, CFL1, CHAF1A, CHCHD1, CHCHD10, CHCHD2, CHCHD3, CHCHD7, CHD2, CHD4, CHEK1, CHI3L2, CHMP2A, CHMP4B, CHST12, CHTOP, CIAO2B, CISD1, CISD2, CKAP2, CKAP2L, CKS1B, CKS2, CLEC2B, CLIC4, CLPP, CLSPN, CLTA, CLTC, CMC1, CMC2, CMPK1, CMTM6, CNIH1, CNN2, CNTRL, COA1, COA3, COMMD4, COMMD7, COMMD8, COPE, COPS3, COPS5, COPS6, COPS8, COPS9, CORO1A, CORO1B, COTL1, COX11, COX14, COX16, COX17, COX5A, COX5B, COX6A1, COX6B1, COX6C, COX7A2, COX7B, COX7C, COX8A, COXFA4, CPNE3, CPNE5, CPSF6, CREM, CRIP1, CRIPT, CSE1L, CSK, CSNK2B, CST7, CSTB, CTNNAL1, CTPS1, CTRB2, CTSA, CTSH, CTSL, CTSZ, CUL3, CUX1, CWC15, CXCR4, CYB561A3, CYB5B, CYB5R3, CYC1, CYCS, CYRIA, CYRIB, CYTIP, DAAM1, DARS1, DAZAP1, DBF4, DBI, DBNL, DCAF12, DCK, DCPS, DCTN2, DCTN3, DCTPP1, DCUN1D5, DDA1, DDIT4, DDT, DDX1, DDX17, DDX18, DDX21, DDX39A, DDX46, DDX5, DDX54, DECR1, DEF8, DEGS1, DEK, DENND2D, DEPDC1, DEPDC1B, DERA, DGUOK, DHFR, DHRS9, DHX15, DKC1, DLD, DLGAP5, DNAJA1, DNAJB11, DNAJC15, DNAJC7, DNAJC8, DNAJC9, DNMT1, DNPH1, DONSON, DPM1, DPP3, DPY30, DRAM2, DRG1, DSCC1, DSN1, DSTN, DTX1, DTYMK, DUSP2, DUT, DYNC2I2, DYNLL1, DYNLT2B, E2F1, E2F5, EAF2, ECH1, ECHDC1, EED, EEF1E1, EEF1G, EHD1, EHMT1, EID1, EIF1, EIF1AX, EIF2S1, EIF2S2, EIF3A, EIF3H, EIF3I, EIF3J, EIF3K, EIF3M, EIF4A1, EIF4A2, EIF4A3, EIF4E, EIF4E2, EIF4H, EIF5A, EIF5AL1, EIF5B, EIF6, EIPR1, ELAVL1, ELOB, ELOC, ELP6, EMC6, EMC8, EMP3, ENO1, ENOPH1, ENSA, ENY2, EPS15, ERH, ERP44, ESCO2, ESD, ETFA, ETFB, ETS1, EVI2B, EVL, EWSR1, EXOSC3, EXOSC8, EZH2, EZR, FABP5, FAIM, FAM107B, FAM111B, FAM241A, FAM3C, FAM76B, FANCA, FANCI, FARSA, FAS, FBXO5, FCER1G, FCER2, FCMR, FCRL3, FCRLA, FDFT1, FDPS, FEN1, FERMT3, FIBP, FIP1L1, FIS1, FKBP1A, FKBP3, FKBP5, FLOT1, FMC1-LUC7L2, FNBP1, FOS, FOXP1, FRG1, FTH1, FUS, FXYD5, FYB1, FYN, GABARAP, GABARAPL2, GAPDH, GAPT, GAR1, GCC2, GCHFR, GCSAM, GDI2, GET3, GGA2, GGCT, GGH, GHITM, GIMAP4, GIMAP5, GIMAP7, GINS2, GIT2, GLRX, GLRX3, GLRX5, GMDS, GMFG, GMNN, GMPS, GNAI2, GNAI3, GNAS, GNB1, GNB2, GNG5, GNL1, GON7, GOT2, GPBP1, GPN3, GPR183, GPSM2, GPX1, GRB2, GRHPR, GRN, GRSF1, GSN, GSPT1, GSTK1, GSTO1, GSTP1, GSTZ1, GTF2A2, GTF2E2, GTF2H5, GTF3C6, GTSE1, GUK1, GYPC, GZMA, GZMK, GZMM, H1-10, H1-2, H1-3, H1-4, H1-5, H2AC11, H2AC12, H2AC13, H2AC14, H2AC17, H2AC18, H2AJ, H2AX, H2AZ1, H2AZ2, H2BC11, H2BC14, H2BC18, H2BC21, H3-3A, H3C10, H3C12, H3C2, H3C3, H3C4, H3C8, H4C14, H4C3, H4C9, HADH, HADHB, HAT1, HAUS1, HAUS4, HAUS8, HBB, HCLS1, HCST, HDAC1, HDAC7, HDDC2, HDGF, HDIP1, HELLS, HHEX, HIGD1A, HIKESHI, HINT1, HINT2, HJURP, HLA-A, HLA-B, HLA-C, HLA-DMA, HLA-DMB, HLA-DPA1, HLA-DPB1, HLA-DQA1, HLA-DQA2, HLA-DQB1, HLA-DRB1, HLA-F, HMCES, HMGA1, HMGB1, HMGB2, HMGB3, HMGN1, HMGN2, HMGN3, HMGXB4, HMMR, HMOX2, HNRNPA0, HNRNPA1, HNRNPA2B1, HNRNPA3, HNRNPAB, HNRNPC, HNRNPD, HNRNPDL, HNRNPF, HNRNPH2, HNRNPH3, HNRNPK, HNRNPM, HNRNPR, HNRNPU, HNRNPUL1, HPRT1, HSBP1, HSD17B10, HSD17B12, HSH2D, HSP90AA1, HSPA14, HSPA4, HSPA5, HSPA9, HSPD1, HSPE1, HTR3A, HVCN1, ICAM3, ID2, IDH2, IDH3G, IER2, IFITM1, IFITM2, IFNGR1, IFT25, IGBP1, IGFBP7, IGLL5, IL2RG, IL32, IL4R, IL7R, ILF2, ILF3, ILK, IMMP1L, IMMT, IMP4, INO80C, INS, INTS11, IRAG2, IRF8, ISG20, ISOC2, ITGAE, ITGB1, ITGB1BP1, ITGB2, ITGB3BP, ITM2A, ITM2B, ITM2C, ITSN2, JAK1, JCHAIN, JPT1, JUN, KARS1, KCNK12, KDELR2, KGD4, KHDRBS1, KIF11, KIF20B, KIF22, KIF2C, KIF5B, KIFC1, KLF6, KLHL5, KLHL6, KLRB1, KMT2A, KNL1, KNSTRN, KPNA2, KPNB1, KRAS, LAGE3, LAMTOR2, LAMTOR5, LAP3, LAPTM5, LARP7, LAT2, LBH, LBR, LCK, LCN2, LCP1, LDHA, LDHB, LEPROTL1, LGMN, LIG1, LIMD2, LIMS1, LMNB1, LMO2, LPIN1, LPP, LPXN, LRR1, LRRC42, LRRC59, LRRFIP1, LRWD1, LSM10, LSM14A, LSM2, LSM3, LSM4, LSM5, LSM6, LSP1, LTA4H, LTAP1, LTB, LY6E, LY86, LYN, LYPLA1, LYPLAL1, LYRM4, LYSMD2, MACF1, MACROH2A1, MAD2L1, MAD2L2, MAGOH, MAGOHB, MAP1LC3B, MAP2K1, MAP2K3, MAP3K7CL, MAP3K8, MAP4K1, MAP4K4, MAPK1IP1L, MAPRE1, MARCKSL1, MAZ, MBD2, MBD4, MBNL1, MCL1, MCM10, MCM2, MCM3, MCM4, MCM5, MCM6, MCM7, MCTP2, MCTS1, MCUB, MDH1, MDH2, MDM4, MED30, MEF2C, MELK, METAP2, MFAP1, MGME1, MICOS10, MICU2, MIF, MILR1, MIS18A, MIS18BP1, MKI67, MKNK2, MMADHC, MMP7, MMS22L, MND1, MOB1A, MOB3A, MORF4L1, MPC1, MPC2, MPHOSPH8, MPV17, MRFAP1, MRPL10, MRPL11, MRPL12, MRPL13, MRPL14, MRPL15, MRPL16, MRPL18, MRPL20, MRPL22, MRPL23, MRPL27, MRPL28, MRPL35, MRPL37, MRPL39, MRPL4, MRPL41, MRPL42, MRPL47, MRPL48, MRPL51, MRPL52, MRPL53, MRPL57, MRPL9, MRPS11, MRPS14, MRPS15, MRPS16, MRPS18C, MRPS31, MRPS33, MRPS34, MRPS6, MRPS7, MS4A1, MSH2, MSH6, MSI2, MT-ATP6, MT-CYB, MT-ND1, MT-ND2, MT-ND3, MT-ND4, MT-ND5, MT2A, MTCH2, MTDH, MTERF4, MTF2, MTHFD2, MTHFS, MTMR14, MTPN, MTX1, MX1, MXD3, MYBL1, MYBL2, MYH9, MYL12A, MYL12B, MYL6, MYO1E, MZB1, MZT1, MZT2A, MZT2B, N4BP2L2, NAA10, NAA38, NAA50, NABP2, NANS, NAP1L1, NAP1L4, NASP, NBPF15, NCAPD2, NCAPG, NCAPH, NCAPH2, NCF1, NCOA3, NDC1, NDC80, NDFIP1, NDUFA1, NDUFA11, NDUFA12, NDUFA13, NDUFA2, NDUFA6, NDUFA8, NDUFA9, NDUFAB1, NDUFAF3, NDUFB1, NDUFB10, NDUFB11, NDUFB2, NDUFB3, NDUFB4, NDUFB6, NDUFB7, NDUFB9, NDUFC1, NDUFC2, NDUFS2, NDUFS3, NDUFS5, NDUFS6, NDUFS7, NDUFS8, NDUFV1, NDUFV2, NEDD8, NEIL1, NEK2, NEK6, NFATC2IP, NFKB1, NFKBIA, NFYB, NIN, NKG7, NKTR, NME1, NOL7, NONO, NOP10, NOP53, NOP56, NOP58, NPM1, NR3C1, NSD2, NSD3, NSMCE1, NTAN1, NUCKS1, NUCLEOLIN, NUDC, NUDCD2, NUDT1, NUDT21, NUDT5, NUF2, NUGGC, NUP37, NUP62, NUSAP1, NUTF2, OAZ1, ODC1, OGA, OGG1, OIP5, OLA1, ORC6, ORMDL1, OSBPL9, OSTC, OSTF1, OXCT1, P2RX5, PA2G4, PAFAH1B1, PAFAH1B3, PAG1, PAICS, PAPOLA, PAPSS1, PAQR4, PARK7, PARP1, PBK, PBXIP1, PCBP1, PCBP2, PCLAF, PCMT1, PCNA, PCSK7, PDAP1, PDCD2, PDCD5, PDE7A, PDHB, PDIA3, PDIA4, PDIA6, PDZD11, PFDN2, PFDN4, PFDN5, PFDN6, PFN1, PGAM1, PGK1, PGLS, PGP, PHACTR1, PHB2, PHF19, PHF5A, PHGDH, PHIP, PIF1, PIH1D1, PIK3IP1, PIM1, PIN1, PKM, PKMYT1, PLAAT4, PLAC8, PLCG2, PLEK, PLEKHA2, PLIN3, PLK1, PLP2, PLPP5, PMAIP1, PMF1, PMPCB, PMVK, PNISR, PNKD, PNOC, PNRC1, POC1A, POLD2, POLD4, POLDIP2, POLE3, POLE4, POLR1D, POLR2E, POLR2F, POLR2G, POLR2H, POLR2J, POLR2K, POLR2L, POLR3K, POMP, POP7, POU2AF1, POU2F2, PPA1, PPHLN1, PPIA, PPIB, PPIH, PPM1G, PPP1CA, PPP1CC, PPP1R12A, PPP1R2, PPP1R7, PPP2CA, PPP2R1A, PPP2R3C, PPP2R5C, PPP4C, PPP6C, PRC1, PRDX1, PRDX2, PRDX3, PRDX6, PRELID1, PRELID3B, PRKAR1A, PRKCD, PRKCH, PRKDC, PRKRA, PRMT1, PRPF38B, PRPF40A, PRPSAP2, PSIP1, PSMA1, PSMA3, PSMA4, PSMA5, PSMA6, PSMA7, PSMB1, PSMB2, PSMB3, PSMB4, PSMB5, PSMB6, PSMB7, PSMB8, PSMC1, PSMC2, PSMC3, PSMC4, PSMC5, PSMC6, PSMD1, PSMD11, PSMD12, PSMD13, PSMD14, PSMD2, PSMD3, PSMD4, PSMD6, PSMD7, PSMD8, PSMD9, PSME2, PSMF1, PSMG2, PTBP1, PTDSS1, PTEN, PTGES3, PTMA, PTP4A2, PTPN18, PTPN6, PTPN7, PTPRC, PTPRCAP, PTRHD1, PTS, PTTG1, PUF60, PXK, PXMP2, QPCT, RAB11A, RAB11FIP1, RAB1A, RAB2A, RAB4B, RAB5IF, RABAC1, RABGAP1L, RABL6, RAC1, RACGAP1, RAD1, RAD21, RAD23B, RAD51, RAD51AP1, RAD51C, RALA, RALY, RAN, RANBP1, RANBP2, RAP1A, RAP1B, RASGRP2, RASGRP3, RBBP4, RBBP7, RBM17, RBM25, RBM3, RBM38, RBM39, RBM6, RBM8A, RBMX, RBX1, RCC1, RCC2, RCCD1, RCSD1, REL, RELB, RESF1, RFC1, RFC2, RFC3, RFC4, RFC5, RFTN1, RFXANK, RGCC, RGS1, RGS10, RGS13, RGS2, RHEB, RHOA, RHOG, RHOH, RIPK2, RMDN1, RMI2, RNASE6, RNASEH2A, RNASEH2C, RNASET2, RNF7, ROMO1, RPA1, RPA3, RPIA, RPL11, RPL13, RPL14, RPL17, RPL18A, RPL21, RPL22L1, RPL26L1, RPL28, RPL3, RPL31, RPL32, RPL34, RPL35A, RPL36A, RPL38, RPL39, RPL39L, RPL41, RPL9, RPLP2, RPN2, RPP30, RPS12, RPS14, RPS18, RPS19, RPS21, RPS24, RPS25, RPS26, RPS27, RPS27L, RPS29, RPS3, RPS8, RPSA2, RRAGA, RRAS2, RRM1, RRM2, RSRP1, RTCA, RTF1, RTF2, RTRAF, RUBCNL, RUVBL1, RUVBL2, S100A10, S100A11, S100A4, S100A6, S100A8, S100A9, S1PR2, SAC3D1, SAE1, SAP18, SARAF, SAT1, SCAND1, SCP2, SDF2L1, SDHAF3, SDHB, SDHC, SEC11C, SEC13, SEC14L1, SEC61B, SEC61G, SEL1L3, SELENOM, SELENOT, SELL, SEMA4A, SEPHS1, SEPHS2, SERBP1, SERF2, SERPINA9, SERPINB1, SET, SF3A3, SF3B5, SF3B6, SFPQ, SFT2D1, SGO1, SGO2, SH2B2, SH3BGRL3, SH3GLB1, SH3KBP1, SHCBP1, SHFL, SHKBP1, SHLD1, SHMT1, SIAH2, SIGIRR, SIVA1, SKA2, SKAP2, SKIC8, SKP1, SLA, SLBP, SLC25A11, SLC25A3, SLC25A5, SLC2A5, SLIRP, SLTM, SMARCA4, SMARCB1, SMC1A, SMC2, SMC3, SMC4, SMIM14, SMIM20, SMS, SNAP23, SNF8, SNRNP25, SNRNP40, SNRNP70, SNRPA, SNRPA1, SNRPB, SNRPB2, SNRPC, SNRPD1, SNRPD3, SNRPE, SNRPF, SNRPG, SNU13, SNX2, SNX3, SNX5, SNX8, SOCS1, SOD1, SON, SORL1, SP140, SPARC, SPATS2, SPC25, SPCS3, SPI1, SPIB, SPINK1, SPP1, SPTSSA, SRGN, SRI, SRP14, SRP19, SRP54, SRP72, SRP9, SRPK1, SRRM1, SRRM2, SRSF10, SRSF11, SRSF2, SRSF3, SRSF4, SRSF7, SRSF9, SSB, SSBP1, SSBP2, SSNA1, SSRP1, STAP1, STARD7, STAT3, STK17A, STK24, STK4, STMN1, STMP1, STOML2, STRAP, STRBP, STX12, STX7, SUB1, SUCLG1, SUGCT, SUGT1, SUMO1, SUMO2, SUMO3, SUPT16H, SUPT4H1, SUSD3, SUZ12, SVBP, SWAP70, SYAP1, SYK, SYNCRIP, SYNE2, SYNGR1, SYPL1, TACC1, TACC3, TADA3, TAF10, TAF12, TAF15, TAF9, TALDO1, TANK, TBC1D7, TBCA, TBCB, TCEA1, TCF19, TCF25, TCF3, TCL1A, TCP1, TDG, TERF2, TERF2IP, TESC, TEX30, TFDP1, THOC6, THOC7, THRAP3, TIAL1, TIFA, TIMM10, TIMM13, TIMM17A, TIMM8B, TIMP1, TIPRL, TK1, TKT, TLE5, TMA7, TMED8, TMEM106C, TMEM107, TMEM123, TMEM131L, TMEM14B, TMEM154, TMEM156, TMEM160, TMEM167A, TMEM256, TMEM258, TMEM50A, TMPO, TMSB10, TMSB4X, TNFRSF13B, TNFRSF17, TOMM20, TOMM22, TOMM5, TOMM7, TOP1, TOP2A, TPD52, TPGS2, TPI1, TPM3, TPM4, TPRKB, TPT1, TPX2, TRA2B, TRABD, TRAF3IP3, TRAP1, TRAPPC1, TRAPPC2L, TRIM28, TRIR, TROAP, TSC22D3, TSG101, TSLIG1, TSPAN13, TSTD1, TTC1, TUBA1B, TUBA1C, TUBA4A, TUBB, TUBB2A, TUBB4B, TUBG1, TUFM, TWF2, TXN, TXN2, TXNDC17, TXNDC9, TXNIP, TXNL4A, TYMS, U2AF1, UBA1, UBA2, UBALD2, UBB, UBC, UBE2A, UBE2C, UBE2D2, UBE2D3, UBE2E1, UBE2G1, UBE2I, UBE2J1, UBE2K, UBE2L3, UBE2N, UBE2R2, UBE2S, UBE2T, UBE2V2, UBL5, UBL7, UBQLN1, UCHL1, UCHL3, UCHL5, UCP2, UFD1, UGP2, UNG, UPF3A, UQCC2, UQCR10, UQCRC1, UQCRFS1, UQCRH, UQCRQ, USP1, USP14, USP15, UTP11, VAMP5, VAMP8, VBP1, VCP, VDAC1, VDAC2, VDAC3, VEZT, VIM, VMP1, VNN2, VPS25, VPS29, VRK1, VSIR, WDR1, WDR41, WDR74, WDR76, WEE1, WIPF1, XBP1, XPNPEP1, XRCC5, XRCC6, YBEY, YBX1, YEATS4, YWHAB, YWHAE, YWHAH, YWHAQ, YWHAZ, YY1, ZBTB16, ZC3H15, ZCCHC7, ZCRB1, ZFAND6, ZFP36, ZFP36L2, ZNF106, ZNF581, ZNF706, ZNG1A, ZWILCH, ZWINT
Column: mmc8.xlsx-B_cell-Supplementary_Table_S8_List_of_B_cell_marker_genes_Related_to_Figure_5

Paper: PMC8047497 (part 3 of 3)
